Paper: PMC6031616
Source: Rummagene, which extracts columns of genes from supplementary tables. Genes are given as human symbols even where the study used another organism, and not in the table's order.

Column: 41598_2018_Article_28375.nxml--Gene_Name
Caption: of thirty-one genes reportedly involved in TS and its related comorbidities was obtained (Table **1**)  List of manually curated genes involved in TSSHOXSRYKDM6ATSPY1RPS4XRPS4Y1CSF2RAPRKXZFYVE9TIMP1IGF1STSNLGN4XMTHFRGHRBDNFVDRARFOXP3KCNH2SCN5AIGFBP3PTPN22XIAPAMHPTPN1DAZ1USP9XTMEM27EFHC2SOCS2
Genes (20): VDR SRY TSPY1 XIAP FOXP3 SOCS2 PTPN22 AR RPS4Y1 GHR IGFBP3 MTHFR PTPN1 KCNH2 AMH IGF1 ZFYVE9 DAZ1 BDNF SCN5A
